Paper: PMC8464597
Source: Rummagene, which extracts columns of genes from supplementary tables. Genes are given as human symbols even where the study used another organism, and not in the table's order.

Column: 41419_2021_4148_MOESM1_ESM.docx-0-Gene
Caption: Total RNA from SGC-790**1**  Table S1
Genes (22): CCND1 CCNE2 CDKN1A CHPF CSNK1D E2F1 E2F8 ETS2 FAS GAPDH HDAC9 HIF1A HIPK2 MET NRAS PAK1 PIK3CB PLCG1 PTGS2 TIGAR TP53I3 TRIM29
